Paper: PMC5309794 (part 1 of 2)
Gene lists read by software from the paper's tables and supplementary files (Rummagene). Names were converted to human gene symbols, whatever the organism studied; row order is not kept.

Column: ncomms14343-s3.xlsx-Zebrafish_GMX-List_of_genes_either_up_or_downregulated_in_the_disseminated_ZMEL1_cells_compared_to_parental_ZMEL1_cells_derived_from_Supplementary_Table_1; ncomms14343-s4.xlsx-Zebrafish_GMX-List_of_genes_either_up_or_downregulated_in_the_disseminated_ZMEL1_cells_compared_to_parental_ZMEL1_cells_derived_from_Supplementary_Table_1
Caption: Supplementary Data 2GSEA comparing the in vivo ZMEL1 signature to human melanocytes that are derived from iPS cells
Genes (2005): TNNC1 S1PR1 EVA1C JDP2 GUCY1A2 STAB1 PTPN6 HTR5A IL7R NUGGC GLUL PDE8B MAB21L1 S1PR3 PTCHD4 MMP20 PDE6H DST DIPK1A STRIP2 SIK2 PTX3 BNC1 DVL1 RAD9B SMARCAD1 EVA1A SPATA13 RERGL RASEF TGFB3 NMRK2 MC5R PDZD7 MYLIP MYO1F SLC26A6 IKZF1 PRR15L FGL2 BCL2L11 NFATC4 MOSPD1 RBP4 FAM89A PPP2R2B GLDN MRPS18B KIAA1614 MYO7A CTNND2 KDM7A RABEPK LRFN4 PGBD4 CFB CD276 TMEM51 ANKRD16 FCGBP SLC39A10 ARX MEGF11 GATA1 GLIPR2 CSRP3 KLF6 ADAMTS1 CFAP300 FAM161A PTPRN SERPINB1 CEP83 OGN JAM2 LRATD2 PDIA3 CIMAP1A TRPM2 PRF1 PHKA1 KIF9 JCAD NCF1 HYAL1 HEY1 VPS72 PPP1R1B NHSL3 MPST SYT13 SUSD3 TCF21 NHSL2 PLA2G4C DLL1 CLSTN2 XBP1 RASGRF2 FNDC7 AHNAK CDCA4 UBN2 GNB5 CHAD H2BC1 STC2 CD58 OMD CFTR PABPC1L IGSF22 CARD14 CCDC185 CACNB1 CD9 MEF2C BCL2 ADAT1 CASR HIVEP2 EPX PIPOX PHF5A SEMA3E RENBP BEST2 CAAP1 RHBDD1 ELF2 ALX3 MGAT4B NCEH1 BNIPL ABCB11 KLF3 GJA8 COL16A1 NPTX2 TMEM116 CELSR1 SOCS4 CHIA BRDT MACROD1 GIMAP2 TM4SF4 ABCG2 CDC42EP3 ATOH7 ZGLP1 UGT8 IL15 AQP1 TMEM123 DLL4 PDE4DIP DNAH3 SNAI2 RYR3 CD79A ATP2A1 SEC14L3 SERTAD4 ANKRD13B TLCD2 PTPN9 FKBP6 POLR2A PCDH11X F7 TAMALIN CORO6 STAB2 SH3BP2 NPB SLC25A19 ASPG MARCKSL1 KCNH6 PIEZO1 PCARE ANKRD2 USP28 GIMAP4 KLF13 TFEB AOX1 USP31 SCAF11 UNC5C TRPM5 CCNJ ETS2 XPNPEP2 SBK1 FLRT2 LAPTM4B ICAM5 STAT4 ZNF76 NT5E GOLPH3L MYL11 EFNA1 HNF1B IL6ST AASDH SHANK1 SH3BP1 TNN CASS4 CMYA5 PGBD2 TNNI1 EPHA4 NAALAD2 KIF13B PLEKHG4B CIPC MACO1 LHX5 CAV2 MYH7 KCTD15 RABEP2 NHSL1 DDIT3 ARVCF RAB38 FBLN5 SNX33 ANPEP MRAP2 MLPH ARID2 CPN2 STC1 PREX1 CLIC6 TRIM36 SHPK ADAD1 GIMAP5 TRAF3IP2 CDKN1A LRRC34 GJD2 CEBPD COL4A2 RETSAT KIFC2 PHOX2A SMARCA4 NIPAL1 TRIM54 E2F2 CFC1B KIF20A KLF11 MOXD1 MRC1 UACA HIP1R OSMR ROR1 CLEC19A TUBA1B ZBTB7C MCOLN3 GUCY1B1 PTF1A SOCS1 FOSL2 LYVE1 BMP10 CACNA2D4 PLK3 PTK6 UNC13B GPR132 PROM2 FLNC C1QTNF12 CDH23 CNKSR2 SEBOX DAB1 RHOU TAGAP NRARP ANKLE2 SYN1 CPED1 SERP1 TLX3 DRC7 ARRDC2 TBX19 GTF3A FOXD2 CREB5 KRT17 DHRS13 IL13RA2 SCN1B SOCS3 LRRC73 FHOD3 STIM2 ESRRG PRDM1 LRRC23 ZBTB37 MPP7 CD53 CYTH3 CCNG1 MTMR11 CNN2 RGS9BP CIT TNFRSF21 MAP6D1 KLF12 TIPE3 CCL7 EEF2 SCN8A TAF4B FRMD3 ITPK1 MBD3 SULT2B1 RABGAP1L LMCD1 KCTD14 SERPINF2 KANK1 COL4A1 PTK2 TWSG1 ARHGEF3 SLC30A1 TMPRSS2 RIBC1 ZP2 PTGES3L DMBX1 MDK TRIM61 ARHGEF4 DEPDC7 IL12RB2 CETP TRPM6 CALCB LMX1A BAG3 CKM NPAS4 LEFTY2 COL12A1 DSCAM PASK SLC35F1 GPRC6A CILP2 SDR42E2 TGM1 GADD45G ELAPOR1 GRID2IP DCLK2 FMO5 NR1H3 LMTK1 PIGL MFRP CCDC39 CASP10 VWA2 GSX1 NR1D1 PLEKHG6 NSMCE2 TRAF3IP3 PLEK2 SLC16A6 INTS6 TMEM236 KLF5 APOE TUBB1 S1PR4 CLXN ST8SIA3 KCNT1 GIMAP8 ARHGEF37 SNX22 DGKH UGT2A1 RNF39 RXFP2 KCNQ3 TXNIP MTERF1 FBH1 DHX32 WBP2 ADRA1D LOXHD1 RELL2 SCCPDH P4HA2 ANTXR1 CD59 CA4 ENSA PALD1 NIPAL4 RADIL MCHR2 CILP CACNG8 KLHL31 FGF7 CPTP CRX IRF2 WDR49 DRD1 UBC MEIOB KCNQ2 PTMA LHX2 SLC8A1 LMOD1 ACOT12 TMEM79 RELN SERP2 RHCE TYROBP STXBP6 CTSE CSPG4 AJM1 KCNK18 C1QL3 TAL1 VWA7 ABCG5 SLA2 PMEL COLQ ITGA7 TINF2 ACOT2 GLYATL2 PRKAR2B RASSF6 EBF2 MSH4 IL17RD MLIP TRPC6 C7 KLHL40 DUSP23 SLC5A2 COX5B KCNN2 SHISA7 PFKFB3 TLCD4 TENT5B POLR3G SCARA5 SLC15A1 SLC25A48 ATP8B3 LRRC32 ISM2 PKD1L2 RAPGEFL1 KCTD12 TP63 FAAH2 HDAC4 CELSR2 PFAS GATM SYCP2 CALHM3 PRICKLE1 TINAGL1 SLC25A23 KSR1 SFXN5 BRSK1 B3GNT7 PCDH20 OTOP1 CRY2 SLC22A2 ABCA4 MICALL2 PDCD4 FBXL18 SLC25A25 SPAG16 XIRP2 RAD51B MCF2L ASB13 SYF2 GPHA2 RP1 ASIP POPDC1 PRRG4 GSDME FOLR2 GRHL3 EGR1 CCDC117 DNAAF19 DLGAP3 GPX4 CA5A CPEB4 NEFM TMEM200C TTC34 SLC22A5 CRISPLD2 SIRT1 DNHD1 CYP17A1 DOK7 PAX7 KCNMB3 ACTN2 ZYG11A MPC1 TECR TBX20 AVIL CYP2J2 DNASE1L3 TMEM37 REXO1 MYO1E PARD6G CFAP45 IGDCC3 ITGA1 CITED4 TIPE2 ARMC2 HGSNAT GSTT1 SLCO3A1 PAK6 MKNK1 H2BC3 SACK1E MTSS2 KRT3 PIM1 CHLSN PHC3 ZP3 BRD8 DNAH11 RASGEF1B KCNG3 SYTL3 AMOTL2 EMP2 CALCOCO1 LRRC53 MMP23B FASLG HERC4 CARM1 FOS SPEF1 SWAP70 CYRIA ENTPD3 GRM1 SOWAHD SLC25A38 ANK1 MYL4 ARID3C RAB11FIP3 FEV ZNF831 TRPV1 KCNJ15 LIMCH1 SLC51A C4A APOBEC2 C1GALT1 TLCD1 CRABP2 ARRDC1 ADAMTSL5 SMUG1 RHBDL1 C6orf89 FGFBP1 ACTA1 TDRD15 CBX7 LRRC70 CASP6 PRL SCRT2 FAM131A SLC19A3 MORN2 SNCB CENPP APMAP TOB1 NOTUM PRODH EPHX3 CD109 GRN FBN3 CRYBA4 KIDINS220 ARPP21 APOD IL4R PGLYRP2 ANKRD24 DLX1 ESYT1 TRARG1 SCAMP2 SCIN ATP6V0E1 MIDN GPR68 FAM13A RAPGEF3 FOXO3 KBTBD13 SUSD5 GALNT3 EN2 RAB32 CACUL1 APOO TM7SF2 FAXDC2 MUC4 KCNB2 G0S2 NET1 MNX1 MCMDC2 UROC1 MEP1A ETNK2 SHROOM3 MAP3K20 AMPD1 IL4I1 ZFHX3 PECR MKX TDRD9 CLDN4 TRIB1 NOTCH3 EDRF1 CCR8 GADD45A STIP1 PAH AIPL1 RMDN1 IRAG2 HERC3 PITPNC1 SLC30A2 GPR137C RELT ACSS2 OPN4 HOPX KRTCAP3 PITX1 TLR4 UCN CPT1A PACS2 NME7 BATF3 TMEM125 IRAK3 RIC8A SLC2A2 KITLG GDPD2 CXorf58 MYL10 RAB8B ABCD3 GALR2 HSD17B3 MT1F CALHM2 ABCC6 DNAI3 FAM20A CSDC2 RNF212 AKAP1 IQSEC3 MPP2 AKAP13 GPR143 UBA7 FBXO41 PLEKHN1 SLC4A1 TSPAN33 ITGB5 GABRR2 TGFA ADGRG4 PDE6A OSCP1 GJB4 TIMP2 ASAP3 SLC44A4 TMSB10 BTG1 DHRS7C TECRL CAMSAP3 MYBPH RASD1 ID2 MOV10L1 FZD8 SHANK2 C1QTNF9 SLC5A11 TMT1A MYC OTOS CYLD FLVCR2 INAVA KDR B4GALNT3 PKP2 CLOCK BBIP1 MBOAT4 SP8 ST3GAL1 KYAT1 ADAM23 NRN1 STYK1 MANSC1 ASIC1 LRIT1 ITGA2 SIX1 NYX GLS2 IFIT2 MED1 UNC13A GPX2 SNAP91 GFRA4 BGN PDZK1IP1 CD48 COL6A6 SNAP25 CAMK1G MCM6 GPR37L1 COL6A1 CCL26 SLC29A4 KRAS CYP27A1 MAP3K12 SYNGAP1 MYOM3 GRK4 CAPN11 INPPL1 DENND3 KCNN4 CPNE8 SALL4 SLC6A8 KCNT2 RSRP1 SLC22A31 GPC2 PRSS23 AMFR DNAJC12 MATCAP2 LAMA4 ADGRE1 ZFAND2B FERMT3 ARHGEF18 SLC2A9 SLC8A2 FAM228B FHL3 TMC7 GABRG2 IGSF9 TRAF4 SLIT2 DRD5 GPR156 DHDH GAB2 PNOC IFITM5 H3C3 SPACA4 RAB36 TCF7L1 SP7 CERS1 HSPA4L DUSP8 BICRAL PLEKHO1 RGS16 ADAP1 PEX12 IP6K2 TCIM ADCYAP1 ARID3A DYNLL1 MAB21L3 NUDT16 NOBOX MEGF9 MATN3 FCER1A MTCL1 ARSD MYH4 ALDH1A2 NIM1K GRM5 TCN2 SLCO5A1 MSLN PROKR1 RHOV ULK1 GLTPD2 ENC1 CNBD1 SPEN NGB PKD1 CCDC66 ARL4C NCKAP1L ESR2 CAPN3 TRIM46 ETV5 ST14 RND3 PAPLN ANKRD28 FBXO43 ECT2L CUX2 COLEC12 LGSN ZNF710 MYORG CSF3R SEMA6C TANC1 SEMA3F INSL5 RNF157 NLRC3 ANO1 DAB2 SYT14 LRRC75A IFI44L TRIM52 PCDHGA1 GABBR2 SHISA2 SRMS SRD5A2 P4HTM RBP2 DUSP26 ACTN4 GMIP MFSD1 LNX2 FILIP1 BLNK ACAP2 KAT2B UBTD1 TRPV4 CCDC90B DOCK9 BMP4 SERPINB6 TLR9 MELTF ABI3 SULT1C4 MYOZ1 ADRA2A OGDHL MUC3A M1AP RBM47 CHRNB1 CPAP SLC16A3 ERRFI1 IGFBP1 SLC6A12 MACF1 SLC27A6 MFN1 CSPG5 TMEM38A STRC BAIAP2L1 ZMYND12 NOCT TMEM179 IRX5 ZFP36L2 CDON F2RL2 SOX3 CXCL10 CRTAM CHRM1 LAMB2 LIN28B CKB ATL1 ANO9 NTRK2 LRRC8D PAPSS2 TRPM4 GIMAP7 MAP7D2 GRK1 ENDOD1 WDR38 CD74 EPHB6 ZFYVE9 CCDC110 ABCC8 CTH GRIN2A GTF2IRD1 IRX4 FABP6 KLF7 GCOM1 TBX3 RPRD1A SLC18A2 GPNMB HSPA1A ZNF532 GPX1 CYP2D6 TMED1 AKR1B1 HSPA4 CENPV PDZD4 DPP6 ANK2 HSPH1 DLG4 DNAJB9 UNCX CREM ENPEP CFI NR0B2 ASB16 RFLNA NFE2 DNAJC28 KCNJ13 CORO1A SCRT1 PRELP HEYL DSG4 PTPDC1 HOXD1 TCF7 PER1 HIVEP3 CLDN15 SYT12 RCVRN PAM TG JAM3 GPR158 KCNK13 TATDN3 RAB11FIP5 SYNPO2L DNAJC22 WNT2B CCN2 EGR3 CYB5D1 ABCB5 NIBAN1 CCKAR CBLN1 LDHB L1CAM ZNF503 PRMT2IP DERL2 H3-3B INPP4B ARHGEF16 FAM117B SAMD3 TATDN2 HMGA2 PCK1 RSPH3 HPS1 TOB2 KLHL30 KIF21B MATN2 CLDN22 PPP1R42 JUNB CCND3 MYCN TENM2 TMX2 VRTN ZCCHC14 RDH10 COPZ2 LYPD6 SPATA18 LTB4R SNX18 RNF17 KLF15 PPP1R15A SH3RF3 SANBR P2RY4 PRPH PPEF2 CD8A H4C15 CFL2 STX1B PDGFB ETV2 TMEM119 CDK18 PPP2R2C GSE1 RAP1GAP FRMPD3 C2CD4C COL27A1 KCNJ11 SLC30A8 MYLK4 NES PRDM14 BAX SYT8 CHRM4 CFAP43 MALT1 TBKBP1 HBZ GJA10 CRABP1 PLAU TTYH2 ZNF502 ZPLD1 EPS8L3 CHCHD3 ANGPTL5 COL21A1 GJA5 SCG2 KLHL35 AK5 PRTFDC1 TPBG LCOR FAM43A HSPA1B ERG BTK TMEM26 PHYHIP SLC24A5 NR1D2 SERPINE1 WAS FRRS1L QRICH2 HSD17B8 OPN5 HSP90AA1 IL12A MTMR7 CAPSL PKD2L1 RGS3 COL8A2 DNAJB13 TYR ERBB3 RSPO2 DNAI7 WSCD1 DOP1A CD37 BHLHE40 ITPKA SLC52A3 ODAD3 P2RY12 CLSTN3 IMPDH2 MLF1 SLC30A4 DHRS3 FLT1 TNK1 CAVIN2 SAMD1 NOXO1 HSPA1L SBK3 C2orf69 SLC22A4 THNSL2 CAMK2N2 ATP5PF TWIST2 CKMT2 GUCY2F VILL NRP1 PCDH10 AMPD2 PCNX2 HSF4 DYTN STK10 CXADR FBXL7 TTL KCTD8 CDCP2 LUM FAM78A ACTN1 ATP6V0A1 UNC13D SLCO2A1 RCAN1 ABCA1 SCN4A STPG4 GDF9 COLGALT2 NR6A1 TMPRSS3 NCOA3 CHKA KCNIP3 GABRA6 PRG4 RAI1 ZAP70 OAZ2 DNAH10 KCNQ5 ARHGAP45 MCL1 SPTB KRT15 CALN1 MYCL RASSF4 LPAR6 TNFSF11 CLDN5 PZP LTA LIPE CHRM2 ITIH2 KIF5C ADGRG6 H2BC17 MIF MYL7 PALLD P2RX4 CHGA STAC PLEKHA6 MSS51 NFKBIA RBM24 THBS3 PAQR7 IL2RB GNAQ PIEZO2 QDPR GAS2 DCLK3 MYO3B KCNJ9 MSX2 HEXD BCR TAS1R1 BICDL1 UBXN11 CLDN14 ALDOB ST3GAL5 HROB PLCD1 TMEM184A GGPS1 FBN2 CLDN19 PCOLCE JPH3 ZNF536 SNAI1 PCDH1 STK32B UPB1 RBCK1 SMAD9 GTSF1 NPFFR1 SELENOW CEP250 XKR9 NME5 DBP PLPP7 TDRD6 ZACN LOXL3 PTPRS ADH4 SERPINI1 AIFM3 NFATC2 TDRD12 CHST7 CCL19 CA12 ALX4 AGR2 ACER2 THBS4 MAP3K14 SYCP1 ADORA3 CAPG RGS7BP SST RALY ITGA10 DUSP19 SOX8 FAT4 GYS2 HSPA12A HRH3 NRG1 AVPR1A SFTPB FAM124A UGT1A1 HYAL4 H2AC21 BIN2 DLK2 TBX5 MYH6 EGR4 BIRC7 SGK2 CIMAP1D OSER1 IRGC DUSP5 ARR3 AKAP12 INHBA ITGB6 ABLIM1 GDPD3 CAMKV LPIN1 ENTPD8 PIM2 ANGPTL4 PRPF39 GPR35 SFTPA2 NWD2 GAS2L3 RBM20 COXFA4 SHROOM2 NDRG4 CXCL11 TRPV6 NKX3-1 VCAM1 CHAT PRSS1 GCH1 MINDY3 SCG3 PRRT1 CHST6 FOSB ADRA1A RPS6KB1 P2RX5 RAB44 GPER1 C2CD4A PLCD4 MSH5 EPHX4 HSPB1 GDA H1-5 ZMYM4 B3GNT2 CNGB3 OLFML2A CROCC DNAJA4 PLPP3 ANGPT1 RHOF FOXD4 SMYD1 NT5DC4 NPR1 MTMR1 TMPRSS7 MMP3 ADGRE2 COL11A2 RPH3AL SPTLC2 PWP2 PLCD3 DLG1 IGFBP6 KCNJ3 CCN1 GAD1 LRRIQ1 RIPOR3 INHBB PLG HUNK ALOX5 NSMF TRIM35 COL5A2 JPH2 NUAK2 EXTL1 DDR2 CCL28 HMGXB3 C1QTNF2 TSC22D3 ANKRD33B PEAR1 RAB11A AAMDC TRPC5 SLC27A3 TRIB3 TRIM65 ITGB1 PAPPA GABRB2 TFCP2L1 IGF2BP3 FOXN2 EML2 ADGRG3 HTR3C AVP KATNA1 VIPR1 SLC7A14 PPP1R10 SOCS2 ECM2 CASQ2 TMEM88 CCNP HSD17B14 GRINA SMU1 ANXA2 WNT11 KLC3 FHDC1 PDE4D TTLL6 FGF11 ALLC SPEF2 NTRK1 TMEM240 CYP2W1 HCN3 CRLF1 CRIP1 LRRC4B TM4SF19 OCM2 IRF4 FXYD5 CFAP251 TEAD3 CNFN IFFO2 CPXM1 CD274 SLC17A6 SOWAHA SLC1A7 PRKCH HES4 AHSA1 PPDPF ITSN2 MINAR2 FDX1 JUP RNF144A SLC43A2 NFKBID CACNG2 CCDC191 ATF3 SFRP2 TTLL2 PTPRJ IL11 ASB18 CST6 LHFPL4 ZNF385B CACNA1A MYOT UNC80 NRTN HTRA1 SYT17 GAS2L2 OVOL1 MAP3K15 ITIH5 RALGDS FOXJ1 MYO1H SLC17A7 B3GAT1 SRPK3 MIP ITM2C CNGB1 CDC14A KERA GSG1 HMGA1 IRF8 SNORC P2RY2 PLEKHA7 PDK4 IQCH ANKRD55 DES SETX ITIH4 FZD2 TACR1 KIF12 CASP4 NMNAT2 LRP2 THBS1 HRC FZD5 ANTKMT KCNK2 JUN ASAP1 MYO5B SLC5A8 SNAPC1 ARL2 MMP19 ZNF57 TFAP2E EGFL6 ABCA13 GYG1 HECA CBFA2T2 IFNG PRSS53 RGS7 ADD3 CNGA3 MFSD6 PHLDB2 MAPK13 PIP5K1B RNF182 MCTP1 TUBB NECAB2 FGFR1 TSPAN2 RGL3 ACVRL1 TC2N C8G ADAM9 CDH26 NUDT13 BBOF1 MIXL1 ACSL4 TXLNB FOXA2 ZFP36 EPDR1 DDIAS TEKT2 CYP2R1 RRAD SERPINE3 TBPL1 GRB7 SPTSSB TRIM58 DNAJB1 SYNDIG1L USP21 SSH2 RACGAP1 SLC10A4 SYK CACNA1S GSC2 RPRM RFESD SLITRK3 SLC2A12 DBNDD1 CDHR1 AQP10 GPD1 EFCC1 RFTN1 USP2 B3GALNT2 ASB2 PCDH7 H4C14 HLA-E LIPC SLC25A24 TDO2 KCTD7 CCDC17 TBX4 NLRP6 EVPL SEMA6A DNAJB5 NOL4L NAT1 PLCH2 CISH UNC45B ITGA6 GPR78 CPNE2 PRTG TBXT ALPK2 SLC45A2 GPR142 CRACDL FAM107A PNP CA5B LTF GUCA1A MKNK2 HPD PRKAG3 EPB41 STXBP4 PTGS1 OCLN DNAAF11 LYN F3 COL4A5 CLNK SYTL2 ADAM22 EPAS1 GIMAP1 SOX17 POU3F1 PROC LXN CA9 SKIL ZCCHC24 SUSD6 SPAG17 CCDC146 EPHB3 ROPN1L FBXO36 SLC26A4 HSPB7 SEMA5B HSPA12B ARL5C SLC16A5 RASL11B JAKMIP2 TYRP1 C2 ARHGEF15 GPR137B LRRC58 ASRGL1 VSIG10 MAFB CYSLTR2 DRD3 FMN2 FREM3 COL2A1 TNNI2 VCP GBGT1 MRNIP SLC25A4 LIM2 CCDC141 FSTL1 NFE2L1 BCL2L1 GADD45B CCN4 APOA1 ESRP2 LRRC74A VSTM4 SLC35G2 SLC1A2 GRIK1 DUSP3 GLIS1 KIRREL1 SAT1 DRC1 HSPBP1 ARL4A KCNJ8 KY FYB1 NPHS1 MAFA ANKEF1 PLTP INA LSM10 CDKN2D VENTX OTOF SAA2 CNN3 FAM167A PROZ CHRNA7 TMOD4 TRHR MYPN HSD3B2 ZBTB2 JHY SLC3A1 PHKG1 SLC27A2 ELF3 ARFGEF2 SENP6 ITIH6 SLC12A1 SLC1A1 PABIR1 RAPGEF4 SYNC PSD APOC1 LINGO2 CCDC136 PLCG2 HSPB8 HBE1 PJVK WDR27 CLCNKA CAPN12 CDX1 DNAI4 SLC7A7 ABHD15 POLQ PCYT2 NEXMIF EPHB4 PNCK FOXN4 COL4A4 PYY DDIT4 WIZ EXD1 FER1L6 STMN2 MYLK2 SPTBN4 TMEM169 GPR12 SYPL1 SPIRE2 ANO7 HEPACAM2 DYNLT4 EFNA2 IRX1 BRD2 SPATA2L NEK10 KCNH4 NEURL1 SFRP1 TTC7A CRYGN MVP ID3 MAPK4 BSX AOPEP PKP3 MYADML2 NFE2L3 HSPA8 CD44 F5 SGMS2 NFATC1 PTPRF GZMA KCNK9 KISS1R IGFLR1 TGM2 FOSL1 EGR2 BSN ST8SIA2 CYP3A4 SLC9A7 RRH ARHGAP25 SLC35A3 C1QTNF6 FGF3 IL23R NLRX1 ASPN SLC32A1 TUFT1 RGCC SLC5A3 ODAD2 KANK3 DECR2 HCN2 NWD1 FZD7 ACSM3 ADRA1B ZNF326 NECAB3 SLC45A1 GREM2 JAML ATP1A1 TRIM55 CXCL12 LRFN2 KLHL6 GPA33 FGD4 SLC22A17 GPR37 CTSS COL22A1 GAS7 DOK3 MYO15A ADAMTS6 TNFRSF10A MFSD8 THUMPD2 HES1 TSHZ3 SCN4B EPHA2 LRRC31 ACAN SULT1A1 ITIH3 AFAP1L1 PRDM13 OCA2 CP ATP2B3 KCNK4 STARD10 TSPAN13 NECTIN4 PPP2R5B FTMT FREM2 GSTM3 CHST15 KLF9 REL ACAP3 NTNG2 TRIM63 COL28A1 AKR1A1 ARHGAP29 CRYBB1 GJA3 HHATL GLT8D2 NEB SPARCL1 MAPT SLC3A2 CCDC85B FMOD PTCH2 EFEMP2 RIPPLY1 MPEG1 VMO1 GJB1 MGAT3 TMEM132D LMO4 SGK1 SWT1 STMN4 HECW2 PRSS12 NKX6-1 ZNF365 REEP6 APOM PCLO RNF212B DUSP1 CD101 EMP3 BARX1 MREG IQCJ-SCHIP1 RAC1 SLC12A5 APOH MIA2 KLF4 FGF4 SLC7A8 NR2F2 RBM44 LIMA1 ADCY1 BEND7 DUSP14 HHLA2 PRSS35 TMEM150B NPTX1 GDF5 ZFP36L1 KIAA1217 SLC7A9 TRIM8 MAPK8IP1 MXRA5 KIF25 FBP2 CCDC78 KRT80 SAMD7 ACP5 URGCP SLC35F2 GPR4 SLC38A8 SALL1 ASB15 ELMOD1 ESR1 NR5A1 ROM1 FLRT3 IL10 GALNT16

Column: ncomms14343-s3.xlsx-Zebrafish_GMX-Unnamed_1; ncomms14343-s4.xlsx-Zebrafish_GMX-Unnamed_1
Caption: Supplementary Data 2GSEA comparing the in vivo ZMEL1 signature to human melanocytes that are derived from iPS cells
Genes (374): LMNA ARHGEF19 GOLIM4 PSAP MVK FGFRL1 CRIP2 RXRG DHRS12 IGFBP5 SLC45A3 FABP3 GSTO1 HK1 PANK1 HAPLN2 PTPRE CCKBR SECISBP2L SPRY2 ADGRG2 PARL ITGA3 BIN1 ABCB6 RAB6A ATP5MC3 SLC37A1 KIF26A LRP1B SEMA3A NCAM1 DAPK1 SCAF4 ADAMTS7 SRSF6 SNU13 LRRC15 NTF3 FYN CTSB EBP PCNA TMUB1 LRAT PACSIN3 CHPT1 NCAM2 MTHFD1L HNRNPA1 HIBCH ELOVL4 LACC1 GRIN2B SVIL EPHB1 SPOCK3 RETREG1 NAV1 TM7SF2 PLCL2 FAM181B MID1IP1 NTRK3 PDLIM2 SLC7A6OS MLLT3 PPAT RUFY3 MSI2 INSIG1 EVA1B ANXA4 PAPPA2 VAV3 LRPPRC NID2 THEM4 RAPGEF5 TUB ELOC H3C3 TMEM14C MIMS2 LGR4 DRD2 H2AX LPCAT1 RUSC1 CHCHD6 VEGFD TARDBP AGRN PGM2 ZBTB20 MDFI OPHN1 MED31 ASAH1 NPC2 H2AC19 ELOVL2 FHOD1 RNF144A CYLD ELOVL5 PRKAR2A LUZP1 MB21D2 HIGD1A SLMAP MXRA8 PTGR1 CCDC88C CLGN KCNJ3 CDC50A CAV1 MUC5B SLC25A1 LSP1 MCM2 NLN PDHA1 POSTN EHD2 CAPN14 SURF4 PLA2G4A TOP2A ATIC NOTCH1 SPART PLPPR5 MYO1D ACSL1 OSBPL11 LPIN1 CIAPIN1 TMBIM1 LNPK PAICS RRM1 DHCR24 ANPEP CMTM8 KCNJ2 SLC8A3 ROBO3 SLC23A2 RPS6KA5 RDH12 FREM2 DDX3X FTH1 CBR1 GABRA1 MPI CACNB4 DNMT3A PFN3 RPA1 MAST2 ERCC6L GSTP1 TGFBI ATP5MC2 WHRN PREX2 SLC27A1 KLHL11 SRD5A1 MSMO1 TMEM205 GCLM UBE2O APCDD1L LZTS1 FABP7 DOCK7 PPDPF PLEC TP53INP2 LRFN4 TFE3 HEXB EPDR1 NT5DC1 MVD ACSL3 SLC12A2 MDH1 DBI FOXF1 ITGB1 GINS1 MFSD2A ARHGEF10L HOXC11 GRHL1 PIK3R2 CXXC5 MSANTD4 TKTL2 CSPG4 SLCO4A1 UACA ATE1 C1orf21 TMEFF2 ABCD3 PPFIBP1 IDI1 CELF5 KLHL5 PC CCDC80 ACSL4 FSCN1 MAP3K20 HS2ST1 PGD CYB5B FAM20C RAB5IF NAPG SLC47A1 RETREG2 FLNA CA8 MAP1A QDPR PKHD1L1 ATRN ERG28 GM2A MED4 ESRRG RASA4B H2BC5 NFIC IQGAP3 RAB9A OSBPL2 PNPLA8 LAYN FGF2 BPGM CAVIN2 VCPKMT LZTS2 NSDHL AIF1L LSS PSEN2 SLCO3A1 SC5D FADS2 HMGCR PPFIA4 IGFBP1 FDFT1 LSM12 RAB34 SCCPDH MRPL12 KCNA4 PEAK1 H2AC21 NXN PRICKLE1 SLC39A14 CAVIN1 TRIM3 ABLIM1 SQLE FDPS SCD5 ACAT2 TPX2 SLC8A1 EMILIN1 RUNX2 SIGMAR1 GPC5 PRKCA STARD13 FGD1 GNPAT PPM1A IDH1 BRI3 TFB2M PRDX6 COL5A3 GREB1 APC2 ADCY6 DHCR7 ADCK5 DDC H1-3 ACLY UBASH3B MRPL17 DIO3 NQO1 GDF6 DLX3 ABCD2 ENDOU RBMS2 ACSBG2 IMPDH1 PACC1 SDR42E1 TES THSD7A ACTN1 PPOX ECM2 GOLM2 LETM1 SOD1 SPINK2 PFKP TGFB1 DENND2B PGAP4 NAA40 CDH10 CHST2 KIF5B COTL1 YJEFN3 ENG THRB RAPGEF4 ATP6V1A TNFRSF19 GAS2L1 ROBO1 ARPC5 SLC41A2 H1-5 MTCL2 SIRT2 AIFM2 PRDX1 SLC6A9 WDR1 ACACA HS6ST1 IFT27 STEAP4 SMYD2 SELENOT CKB TCF12 HGF ELOVL6 GLUD1 CAV2 PLXNB2 BCAT2 ATP6V1H TAGLN2 KPNA2 CNTN5 G6PD RETSAT RNF19B LRRTM4 GRIN2D

Column: ncomms14343-s3.xlsx-GSEA-PROBE
Caption: Supplementary Data 2GSEA comparing the in vivo ZMEL1 signature to human melanocytes that are derived from iPS cells
Genes (1758): TGFB3 TRIM65 NDRG4 ELAPOR1 CRYGN PGLYRP2 ZAP70 SLC24A5 FXYD5 SLC3A1 OMD EN2 DPP6 FYB1 HES1 B3GNT2 NEURL1 OSMR NRARP TRPV6 CASS4 PLCD4 FMO5 GSC2 RAP1GAP MSH5 FOLR2 DLG1 IFIT2 ETV2 ADGRG4 RGS3 CRX MYO15A KLF5 PKD1 GREM2 TTYH2 DNAH3 RABEPK TLR4 ARRDC1 SH3BP1 MATN2 BGN TRPC5 MCF2L PJVK SLC2A12 TNFRSF21 TMEM26 KISS1R SYF2 CCL19 CREB5 LNX2 TYR TRPM2 GPHA2 JUP FOXD4 GADD45A COX5B ACOT2 ULK1 INPPL1 ANK1 PIGL APOD NRTN SPEN COL4A4 CLDN15 GLUL SLC1A7 WBP2 TYRP1 COL4A2 SYCP2 RACGAP1 STARD10 UNC5C PFAS P2RX4 GADD45B COL4A1 CHRNB1 PAM APOO F3 MTMR1 SHISA2 GPNMB STXBP6 ZYG11A PRSS1 HSPA4 HRC SLITRK3 CASR PTPRS KYAT1 P4HA2 CLOCK CEP83 PDK4 TRPV4 LRFN2 LTA TMPRSS3 ZNF365 EMP3 TUBB1 NR1D1 IL10 LAMB2 KCNIP3 HEYL VCAM1 STAC PMEL KCNQ3 KATNA1 LRRIQ1 SERP1 FAM20A RBM44 CYSLTR2 ABI3 DNAI4 HYAL1 SPATA2L AGR2 SLC25A38 LRRC31 TAS1R1 DHRS3 RFLNA JAML CKM DVL1 PCYT2 NUDT13 PCK1 CELSR2 ARHGEF18 PAPSS2 ABCG2 IRF4 SH3BP2 SAMD7 ACOT12 CFB AASDH TRIM46 MAP6D1 UBC RAI1 H2BC1 DNAJC12 F2RL2 FZD5 GPC2 PABIR1 DLGAP3 ABCC6 CXCL11 FOSL1 CRLF1 DCLK2 DNAH11 NFE2 MAP3K15 BNC1 SLC8A1 PNOC FOSL2 AMPD2 DOP1A NCKAP1L SYT13 ENSA MXRA5 SLC35A3 GPR156 FREM3 POLR2A RAB11A GNAQ CCDC85B POLQ TNNC1 SCG3 AMFR CASQ2 LRRC34 GPR4 CTH STRC RBM20 CHIA ITGB5 LRP2 KIF13B GSG1 CLSTN2 KCNH4 DNAJB13 CCNJ GTSF1 PLCD1 SLC6A12 COLEC12 RAPGEF3 SLC1A1 BRD8 ARHGAP29 DNAAF19 B4GALNT3 SOCS4 MYOT FABP6 MGAT3 COL27A1 AHNAK CHKA P2RY2 CCR8 TMEM169 CDC42EP3 GDF9 TBXT SGMS2 ADRA1B ADRA1A G0S2 GPR143 CXCL12 CCDC146 ZMYND12 SYPL1 HSP90AA1 MICALL2 PCDHGA1 GABRA6 KLF9 DRD1 SLC32A1 TEKT2 SLC5A3 STMN2 LUM KCTD12 GALR2 MLF1 CYB5D1 IL12RB2 KCNJ3 IL12A ZACN COLQ PDGFB STAT4 AMPD1 NOTUM NES INPP4B GLIS1 KCTD15 PLTP TNFSF11 NUAK2 RGL3 GTF3A PIP5K1B PRDM14 HBE1 ALX4 H2BC3 KLF12 ADD3 GPX1 HTR3C PROZ C2 TRARG1 ABCC8 LRFN4 HSPH1 CARM1 DLL4 SANBR HSPA12A PLEKHO1 MYO3B TMEM184A CPEB4 CCDC90B SYNPO2L CBX7 CILP2 RBCK1 GNB5 NHSL2 TRPM4 EPHB3 SOX3 GPR158 OGDHL WDR27 CP CITED4 PLK3 ARL4C FOS CD109 HYAL4 MANSC1 PKD1L2 TMEM37 XKR9 GSDME CIPC COPZ2 CCL26 LIN28B PWP2 SNX33 CDKN1A CYP2D6 ZCCHC14 TATDN3 MAP3K14 MARCKSL1 SLC12A5 GPR37L1 ARSD DNAJB1 CYLD DRD5 PLCH2 AIFM3 IL6ST ESR2 NOBOX CRABP2 TLR9 CD44 PCDH20 TRIM58 TENT5B SEMA6C HSD17B14 NLRP6 MEGF11 TNN SLC30A1 PRKCH PREX1 TLCD4 UNC13A PTF1A TMT1A TATDN2 DBP C1QL3 JPH2 KCNJ8 TGFA TTL UGT2A1 DUSP23 HHLA2 TCF7L1 STIM2 PLEKHG4B CYP3A4 MATN3 MT1F PDE4DIP FGF3 UNC45B FOXD2 CDKN2D PROKR1 NPTX1 CLXN CNFN ASRGL1 MYL11 SP8 NR1D2 CRYBA4 KCNJ9 AKAP1 ABCB5 ZNF57 SOCS2 APOM SBK1 GPR12 BTK CCDC17 TMPRSS2 CAPN12 LMTK1 SPATA18 FDX1 AKR1A1 LIPC SMARCA4 NWD2 GATM HECA VIPR1 PLPP3 NHSL3 PLEK2 ZNF831 RP1 MYOM3 GPR78 NTRK1 PDE8B HCN3 CCDC141 BRDT SYCP1 GGPS1 KRT15 TM4SF4 ACVRL1 CDCP2 TDRD9 FAM107A INHBA MYCN CHST7 THBS3 CHST6 STK32B PRTFDC1 PTK2 RNF157 FEV ST14 MRPS18B DLG4 SEMA3F ALPK2 SNAPC1 RGS7 AVIL DMBX1 EFNA2 SCN8A IQSEC3 IL17RD COL11A2 PHYHIP BAG3 MRC1 INA NFATC4 SUSD3 CREM PAX7 CYP2W1 C4A KCNT1 AFAP1L1 SPTLC2 PGBD4 ATP5PF SLC30A4 SAA2 GRM5 POU3F1 EGFL6 GMIP ROPN1L SCN4A CUX2 CRY2 ETNK2 SAMD1 SPACA4 NRN1 ZFAND2B RASGEF1B RAB36 RABGAP1L TEAD3 SLC45A2 CYRIA SIX1 SLC39A10 LDHB FBXL7 GABBR2 TGM1 PASK KLC3 RBM24 ERG OTOP1 SLC16A5 RASSF6 MC5R PALLD MYH6 PNCK COL16A1 SERPINE1 CHAT CST6 IRF8 DDR2 PCDH1 EPHA2 ITGB6 PRPF39 LRRC4B JAKMIP2 SOCS3 TNFRSF10A TINAGL1 DRD3 GYS2 CCDC78 HSF4 DRC7 NR5A1 NCOA3 SETX IKZF1 MTMR7 CLIC6 LYPD6 KCNK9 MAP7D2 MUC4 CHRM1 RAB11FIP3 LOXHD1 EGR1 ALX3 PRSS23 PKD2L1 CCN4 MAFB TMEM179 FERMT3 B3GAT1 ANKRD16 GIMAP4 GDPD2 ZMYM4 XBP1 H4C14 FOXN2 KCNMB3 TRIM35 ATP6V0A1 KLF6 SPAG17 TFCP2L1 ARR3 RASSF4 PDE6A DNAJB9 DAB2 UNCX EPB41 PRICKLE1 MYLIP GLYATL2 ITIH5 TRIM54 APOC1 GSTM3 APOBEC2 CPAP HRH3 GADD45G ENTPD8 PTGS1 SYT14 CIT SLC25A23 FRMD3 TXLNB NEFM FILIP1 TAF4B ABLIM1 KCNJ13 AMOTL2 DYNLL1 RENBP CBLN1 REXO1 TYROBP TFEB SLC19A3 SSH2 SCRT1 TSHZ3 FAM131A MCL1 IFNG DEPDC7 KLF13 SERPINB6 ALOX5 ADGRE2 TRIM8 TDRD6 MYLK2 TGM2 GPX2 MTMR11 ADGRE1 KCNQ2 FSTL1 ATP8B3 ARHGAP25 KLF3 SLCO3A1 GDPD3 ACAN OGN NPFFR1 SPIRE2 INSL5 TACR1 ABCD3 PAPPA DYNLT4 DDIT3 BIN2 FBXO36 ABCA4 HEY1 DUSP5 OCA2 PRTG GPRC6A TRAF4 SLC22A2 SLIT2 CLSTN3 MATCAP2 FGF7 TRAF3IP2 FOXO3 GJB1 CACNA2D4 LCOR SCCPDH IMPDH2 FAM43A RNF17 CXCL10 DSCAM RAB38 FBP2 SCAMP2 UCN CCDC136 AVPR1A FAM89A MYORG ANK2 IRX5 GDA ADH4 ARL5C ZFP36L2 SLC25A24 ARRDC2 SLC16A3 SFTPB MAB21L1 FGF4 JPH3 CASP10 MACROD1 GAS2L3 IRGC FBXO41 KCTD7 SYT8 CEBPD NAALAD2 JUNB STK10 PEX12 SOCS1 LMCD1 AKAP13 RALY NEK10 TMC7 SLC26A6 PPP1R15A LSM10 STX1B SNAP25 PRKAG3 PLG ARHGEF16 TBX19 KIDINS220 KIF5C HOXD1 CKMT2 DLL1 KIFC2 ACSL4 SOX17 GFRA4 ARID3A PZP HIP1R CAV2 DHRS13 CCN1 SFRP1 CCNG1 FLVCR2 ANPEP PDIA3 NSMCE2 JDP2 TRIM36 HIVEP3 MORN2 ANKRD24 PRDM1 H2AC21 CCND3 ABCA13 SLA2 OTOS PKP2 CSRP3 NPB LIMA1 BLNK IRX1 NUDT16 TMEM116 KANK1 PTPN6 TUFT1 CA5B ST3GAL5 SCARA5 MYPN GPR37 TNNI1 TSPAN13 MPP7 SEBOX PRDM13 PTCH2 FLT1 RBP4 HERC3 DLK2 CMYA5 BRD2 MIP KCNH6 PIM1 SMUG1 SCRT2 STAB2 EMP2 LTB4R SERPINI1 PECR ODAD2 SLC22A4 SLC6A8 SLC5A8 RHOF CASP4 BICDL1 RHCE SLC16A6 KCNK18 CDON CHGA B3GALNT2 PRF1 RAB32 CAPSL HLA-E ABCG5 SYN1 ADAMTS6 ADAMTSL5 LIMCH1 SMYD1 ASB16 KLF4 MALT1 COL21A1 USP28 TIPE3 BCL2L1 OTOF HOPX CACNB1 SHROOM2 MVP SLC22A17 PCDH10 HMGA2 NECAB3 SLC9A7 H1-5 MAP3K12 NPR1 DNAH10 TSPAN33 HSD17B8 TLX3 SKIL GIMAP8 MYO7A SEMA6A RASGRF2 TOB2 PLA2G4C LPIN1 PPP1R10 HSD17B3 EPDR1 PAPLN MCM6 GALNT3 SNAI2 GIMAP7 PTMA ARL4A NPTX2 UPB1 OCLN TRPM6 NFE2L3 GLTPD2 ID2 MDK F7 SLC12A1 HSPA1B FRMPD3 EXTL1 FHL3 KCNN2 PTPRN TAMALIN ARHGEF15 EEF2 PHLDB2 IGFBP6 TBPL1 ATP1A1 FREM2 SYTL3 UBTD1 RHBDD1 TCF7 KDR RPRM CACNA1S FZD7 BAIAP2L1 ABCA1 ACTN2 GRHL3 GPR142 EGR4 WSCD1 PAK6 DBNDD1 ZNF502 RASEF TSC22D3 TINF2 ATOH7 DUSP26 GYG1 SLC35F2 MAPK8IP1 GUCY1B1 HPS1 ABCB11 SCIN JAM3 EBF2 CALCB SLC5A2 CNN2 NOTCH3 ST8SIA2 TWSG1 PRPH ETS2 PRSS35 PAH ZNF532 NR6A1 LIM2 NEB ITM2C CPT1A BSN RCVRN BCL2L11 NRP1 SYTL2 ACSM3 TXNIP SALL4 RHOV MBD3 ENPEP KIF20A MSX2 IL2RB BCR FAM78A BEST2 ZFHX3 MIDN DOK3 PTK6 SLC17A7 DHX32 PCDH7 SLC25A19 F5 KIF21B CISH PRRT1 CELSR1 MACO1 TBX5 SPAG16 BRSK1 MYH4 MTERF1 ITGA6 ARID3C DDIT4 PIPOX BIRC7 CFL2 IL4R ANGPTL5 LHFPL4 BARX1 CARD14 SGK2 DNAJA4 ASB15 CSF3R HIVEP2 RDH10 ANKRD2 ADAMTS1 POPDC1 XPNPEP2 RNF212 NECTIN4 MYOZ1 MOSPD1 GPR68 PTX3 CAMK2N2 GSTT1 IGF2BP3 VCP RAD9B FZD2 GRM1 MFRP WNT2B GAD1 ARL2 CD59 ITPKA RAB11FIP5 MAPT TMSB10 TOB1 CACNG2 CCDC110 GPR137B GLT8D2 DSG4 DGKH POLR3G LHX5 SCN1B PRRG4 ETV5 ERBB3 KCNN4 C1QTNF2 COXFA4 TDO2 SLC26A4 IGSF9 IL15 SLC22A5 TMEM88 CDH26 ZNF76 CDCA4 CCDC191 SLC25A4 SAT1 MLPH NPAS4 KCNT2 MFN1 MKX SFRP2 MOV10L1 SEMA5B TNK1 GPA33 LRRC32 FBN3 CAPG ITIH2 P2RY4 THBS4 MMP20 TAGAP KLHL31 SERPINF2 STYK1 FMN2 CYP2J2 DHDH ANKRD28 FBH1 SLC27A6 DECR2 CROCC IGSF22 ZPLD1 CCDC117 H2BC17 PITX1 ADAM9 CYP17A1 SPEF2 ARID2 CLDN4 MIF TMEM119 CAMKV SLC1A2 CHAD ASB2 DUSP19 THUMPD2 RALGDS RAB8B VPS72 LMX1A CNKSR2 KY DENND3 NTRK2 ZNF710 DNAI7 FGL2 ZNF503 DNASE1L3 CNBD1 C1GALT1 SPTBN4 ENC1 KLHL30 SLC5A11 UNC13B COL5A2 CBFA2T2 CD79A MYBPH RSPH3 SLC30A8 FZD8 CLDN19 RIBC1 GAS2 MGAT4B CCKAR MYH7 RPH3AL CXADR CAMK1G PLEKHN1 WNT11 FTMT SLC43A2 UGT1A1 SWAP70 EGR3 ACTN4 MELTF NOXO1 CACNG8 NFKBID KITLG KERA COL6A1 SHANK2 HSD3B2 MKNK1 TIPE2 CRTAM DNHD1 EPX PROM2 TRIB3 KCTD8 KSR1 C1QTNF9 LOXL3 CTSE MKNK2 ELF3 RETSAT TRAF3IP3 HBZ PAQR7 PROC RHBDL1 ST3GAL1 TRPC6 PDE6H TBKBP1 PDZK1IP1 TMEM123 SLC45A1 SMU1 KRAS GRB7 IFITM5 ITGA2 FAAH2 STC2 MYL4 CLCNKA OPN4 TIMP2 LAMA4 PSD SNX22 SYT17 SLC3A2 CORO6 ADGRG6 MIA2 TLCD1 KCNG3 FBXL18 CCL7 NFATC1 RIC8A RGS16 CA5A TRIM63 PPP2R2B TTLL6 DES FAT4 FOXN4 CPNE2 CPXM1 TRIM52 TRPM5 LEFTY2 NT5E SUSD6 SLC7A7 HSPBP1 BMP10 CTNND2 GIMAP1 SLCO5A1 KCNJ11 PYY GRINA KCNQ5 GATA1 APOE GSX1 HGSNAT SEC14L3 SLC2A9 KCTD14 PHOX2A CACNA1A MPEG1 ADCYAP1 AKR1B1 HSPA4L NME5 TG KIAA1614 SNAP91 PCOLCE RPS6KB1 GJD2 TUBA1B TRIB1 PLEKHA7 RABEP2 CSPG5 EVPL PLEKHG6 SRPK3 STAB1 GABRB2 SST SULT2B1 GPR35 GAB2 GUCY1A2 PHF5A SLC2A2 ARHGAP45 GUCA1A ANKRD13B MIXL1 ITGA7 UROC1 ACP5 DIPK1A ELF2 CETP C1QTNF12 CYP2R1 ST8SIA3 SHPK HSPB7 CSPG4 COL4A5 EPS8L3 PRL DNAJB5 OVOL1 AQP1 NFE2L1 SUSD5 TTLL2 MFSD8 H3C3 CKB LXN ANTXR1 MAFA SYT12 NTNG2 CRISPLD2 BMP4 USP21 HUNK ID3 IL13RA2 IFI44L USP2 DUSP3 TTC7A HTRA1 ADAD1 SFXN5 GZMA L1CAM DOK7 EFNA1 BATF3 GBGT1 GLDN CPTP LTF SERTAD4 HDAC4 EFEMP2 PRSS12 FHDC1 OLFML2A CHRNA7 KRT17 FLRT3 SLC7A9 DST PFKFB3 IL11 E2F2 ARX SLC15A1 ATP2A1 SULT1A1 EPHB4 REL AVP PIM2 ATF3 QDPR CDX1 LRIT1 C8G FGF11 FCGBP LRRC23 XIRP2 MYO5B PLAU BTG1 MPST SLC25A25 PTPN9 ANGPT1 UACA MSLN TC2N HSPA12B SRMS ITPK1 CAPN3 HSPB1 KCNJ15 CFAP251 CCNP MCTP1 NET1 SERP2 GPX4 PER1 LRATD2 CD8A PTPRJ NEXMIF WDR38 TBX3 MYL7 CNN3 QRICH2 IRAK3 MEP1A GDF5 SPARCL1 FGFR1 DLX1 DUSP1 SULT1C4 ROR1 CAPN11 MFSD1 VILL P2RX5 ADAM23 SYNGAP1 REEP6 GPR137C SCG2 KIAA1217 UBA7 CA4 HHATL SP7 ALLC ADGRG3 KLHL6 CRIP1 RYR3 FKBP6 SLC7A14 TM4SF19 PLEKHA6 DUSP14 CNGB3 RBP2 IRAG2 TBX20 HEXD STMN4 GJA3 AIPL1 GRK1 CD274 AQP10 FLNC DNAAF11 GIMAP2 SCN4B PHKG1 CRABP1 KLF15 ENDOD1 CA12 SLC27A2 GCH1 GTF2IRD1 TBX4 AK5 DUSP8 GRK4 SLC7A8 MOXD1 SLC44A4 ASIP APOA1 PRODH HTR5A KRTCAP3 PPP1R1B CRYBB1 PHC3 PACS2 MEF2C PHKA1 RFTN1 KIF12 RELL2 ITGA1 RAC1 CEP250 SLC35F1 PDCD4 GPD1 KRT80 GCOM1 TNNI2 HECW2 GJA8 SMAD9 KIF9 GLS2 EPHB6 NAT1 SALL1 SPATA13 CDH23 JCAD ADAM22 ACSS2 GAS2L2 COL22A1 CPNE8 NKX3-1 ITSN2 GJB4 TANC1 UNC13D THBS1 ATP6V0E1 MMP3 PLCD3 IRX4 WAS LMOD1 CD74 SEMA3E RAPGEF4 PCNX2 FLRT2 IL23R UGT8 TFAP2E FOSB ARHGEF3 KRT3 PDZD4 ECM2 NRG1 INTS6 ITGA10 SAMD3 FMOD CHCHD3 NWD1 CAVIN2 ASPN CCN2 MYO1F COL8A2 C1QTNF6 IQCH MMP23B DERL2 GUCY2F RSPO2 CHRM2 GOLPH3L FGD4 MAPK13 SLC18A2 TMEM79 CFTR HSPA8 ANKRD55 FBLN5 DNAI3 NYX BCL2 STXBP4 SLC38A8 MCOLN3 P2RY12 SPTB HMGA1 MREG RRAD TMEM51 GAS7 PTPRF NIBAN1 LMO4 PRKAR2B HSPB8 IRF2 RGS9BP APOH TAL1 ARVCF CLDN22 CASP6 GJA10 KLF11 CNGB1 ICAM5 ITIH4 NGB TRIM61 GJA5 NMNAT2 AHSA1 CYP27A1 NECAB2 SLC30A2 FASLG AKAP12 ZP3 CFC1B CLDN14 CLDN5 ALDH1A2 PITPNC1 NR1H3 KCNB2 EFCC1 SHANK1 VMO1 ALDOB KCNK4 MAPK4 PGBD2 SMARCAD1 TSPAN2 PCDH11X MPP2 CENPP RNF39 LINGO2 PLPP7 SNAI1 COL12A1 KIRREL1 LRRC8D SLC4A1 MAP3K20 CCL28 CALCOCO1 VENTX RGS7BP CD58 STC1 FOXA2 FBXO43 FHOD3 GPR132 CALN1 FOXJ1 USP31 FGFBP1 TRHR CHRM4 PPP2R5B LAPTM4B CD48 ESR1 B3GNT7 MSH4 SLC17A6 ITGB1 LRRC58 TCF21 EPHA4 PLCG2 TMEM132D SPEF1 PTPDC1 KLF7 MACF1 NPHS1 COL2A1 SLC8A2 AOX1 FBN2 RND3 HCN2 ESRRG CD276 NFKBIA HERC4 GIMAP5 TRIM55 NCF1 HSPA1L ZFYVE9 TUBB RAPGEFL1 CCDC66 EPAS1 ZBTB2 GABRR2 SFTPA2 TMOD4 LYN ERRFI1 ITIH3 KIF25 RRH RELN PARD6G HES4 SNCB TMEM38A CD9 STIP1 SERPINB1 RCAN1 NR2F2 ANGPTL4 MEGF9 CPN2 PRELP SELENOW NME7 CD37 LHX2 SLC10A4 FAM124A PEAR1 TMEM125 SIRT1 ADORA3 ARHGEF4 CFI NOCT NKX6-1 GRN RASD1 BNIPL ADRA1D VWA2 ZP2 NFATC2 CA9 SLC29A4 PDZD7 ATP2B3 FNDC7 H3-3B SOX8 TMPRSS7 CTSS TM7SF2 MMP19 ZNF536 KCNK13 ARMC2 ANXA2 CSDC2 IL4I1 TMED1 LYVE1 ELMOD1 SENP6 HSPA1A EGR2 BAX ARFGEF2 SYK NR0B2 TWIST2 JAM2 PPEF2 WDR49 ZFP36L1 CILP SLC27A3 IGFBP1 SRD5A2 OPN5 INHBB CORO1A SACK1E FCER1A GRIN2A ROM1 CNGA3 CD53 ADCY1 PPP2R2C MYO1E MCHR2 HPD ADAT1 SLCO2A1 RASL11B ASB13 RELT MYC GABRG2 IL7R RFESD ZNF326 ZFP36 ENTPD3 PKP3 C7 JUN PDE4D CDC14A GRIK1 ZBTB37 KCNK2 LIPE TCN2 DOCK9 ACTN1 DAB1 ACTA1 ADRA2A NLRX1
